Paper: PMC9066203
Source: Rummagene, which extracts columns of genes from supplementary tables. Genes are given as human symbols even where the study used another organism, and not in the table's order.

Column: jcav13p2061.nxml--Gene_names
Caption: To verify whether EGLN1 interacts with p5**3**  Differential genes were analyzed by Venny 2.0.2RPS27A0TUB1CUL4APPP1CBSAMHD1PGAM5ALPPL2GFPT1PAPSS2MBOAT7PFKPUMPSPPP2CBGOLPH3DPM1PPP2R5DPTPRF
Genes (16): RPS27A, PGAM5, PPP2R5D, CUL4A, SAMHD1, ALPG, PPP1CB, UMPS, PPP2CB, GOLPH3, MBOAT7, PAPSS2, DPM1, GFPT1, PTPRF, PFKP
